Paper: PMC7897386
Gene lists read by software from the paper's tables and supplementary files (Rummagene). Names were converted to human gene symbols, whatever the organism studied; row order is not kept.

Column: 12929_2021_Article_712.nxml--Gene_name
Caption: the manufacturer’s instructions. Twelve miRNAs were selected from the miRNA microarray analysis (see Table **1**)  Selected microRNAsVMP1LINCRNA48WWP2PTTG1AL132709.4BCL7CNGBPLCXD3
Genes (6): BCL7C, NGB, PLCXD3, PTTG1, VMP1, WWP2
